Source: Rummagene, which extracts columns of genes from supplementary tables. Genes are given as human symbols even where the study used another organism, and not in the table's order.

Genes (729): ABCA8, ABCG1, ABCG8, ACLY, ACRV1, ACSM1, ACTA2, ADAM11, ADAM28, ADAMTS6, ADAP2, ADNP, ADSL, AFF4, AFG3L2, AGAP4, AGBL5, AGK, AIG1, AIMP1, AK1, AKAP6, AKAP8L, AKIP1, ALDH1A3, ALG1, ALS2CL, AMPD3, AMZ2, ANKAR, ANKDD1A, ANKRD13A, ANKRD23, ANKRD28, ANKRD35, ANKRD39, AP3B1, AP3S2, AP4S1, APC2, APOO, AQP5, AQP6, ARFGEF1, ARFGEF3, ARHGAP27, ARHGAP30, ARHGEF5, ARL13A, ARL17A, ARL17B, ARLN, ARMC7, ARMCX4, ARSB, ASF1B, ASIC3, ASL, ASPH, ASS1, ASTN2, ATAD3C, ATF6B, ATG13, ATP5IF1, ATP5MG, ATP6V1B1, ATP7B, ATRX, ATXN7L3, AVIL, AZGP1, B2M, B4GALT1, B4GALT2, B9D1, BACH1, BAG2, BAX, BCAS3, BFSP2, BMS1, BOLA2, BOLA2B, BPIFB4, BSN, BST2, BTBD7, C10orf88, C18orf32, C19orf18, C1QTNF9, C22orf31, C2orf81, C6orf47, C7, CA5A, CALB1, CAMK2G, CAPN12, CAPNS1, CARD10, CATSPERB, CBY1, CC2D1B, CCDC12, CCDC146, CCDC62, CCDC7, CCDC77, CCDC97, CCPG1, CCZ1B, CD164, CD22, CD27, CD59, CDC42EP2, CEACAM19, CENPV, CERS5, CFAP46, CFAP70, CFAP91, CFI, CFL1, CHCHD10, CHCHD7, CHD3, CIMAP2, CKMT2, CLDN10, CLIP2, CLN6, CLNS1A, CLOCK, CLPS, CLU, CMKLR1, CNFN, CNGA1, CNGB1, COG8, COL26A1, COL4A2, COLQ, COMMD6, COPS3, CORO7, CPM, CRACD, CRIP2, CSAD, CSGALNACT1, CSMD1, CSNK1D, CSPP1, CTBP1, CTBS, CTCFL, CTSD, CYB561A3, CYB5D2, CYBC1, CYP2C18, CYP2C19, CYP2C9, DAP3, DAPL1, DAZAP2, DBT, DCAF6, DCDC2, DCPS, DDX46, DDX56, DEXI, DHX32, DIAPH1, DNAJA1, DNAJB4, DNAJC2, DNAJC3, DNAJC5, DNM3, DOCK8, DPYSL2, DRC2, DRC4, DSCAML1, DSG2, DTX2, DYNC2H1, E2F5, ECH1, EDF1, EEF1A1, EGFL8, EGLN2, EIF2A, EIF2B1, EIF3CL, EIF3H, EIF4B, EIF4G3, ELF1, ELF3, ELK4, ELL, ELOVL2, EMG1, ENTPD5, ENTPD7, EPCAM, EPHX1, ERBB2, ERBB3, ERC1, ERGIC1, ERGIC3, ESAM, FABP2, FAM222B, FAM53B, FAM86B1, FAM90A1, FANK1, FAS, FBXL20, FBXL3, FBXO25, FBXW2, FBXW8, FCGR2A, FCHSD2, FCRL6, FGF17, FHOD3, FIGN, FLNB, FNDC4, FNTB, FOXRED2, FRG1, FRMD8, FRMPD2, FUBP1, GABRP, GASK1A, GASK1B, GGTLC2, GKAP1, GLB1L3, GLI4, GMDS, GNG5, GOLGA6C, GP1BA, GPAT4, GPLD1, GPN1, GPR135, GPRC5A, GPX2, GPX7, GRB2, GRB7, GSR, GTF2A2, GTF2H2, GTF2I, GTF2IRD2, GTPBP2, GUCA1B, H2BC18, H2BC21, H3C6, HACL1, HAPLN3, HCAR1, HDLBP, HESX1, HEXA, HGSNAT, HIP1R, HLA-C, HLA-DMA, HLA-DPB1, HLA-DRB5, HNF1A, HNF4A, HNRNPA3, HNRNPC, HNRNPH1, HNRNPUL2, HOMER2, HOXA1, HOXB2, HOXB3, HOXB4, HOXB6, HOXB7, HOXB8, HOXC10, HPS3, HSP90B1, ID2, IDH2, IFNAR2, IFT56, IGF1R, IGL, IL17RB, ILF2, IMPDH2, INSR, IQCH, IQGAP1, ITCH, ITGB2, JMJD1C, JPT2, KANSL1, KATNAL2, KCNK12, KCNK9, KCTD6, KIAA1328, KIF23, KIF27, KIFC3, KLHDC4, KLHL20, KLHL25, KLHL35, KLK15, KLK7, KMT2C, KPNA2, KYAT1, LAMA5, LAMC1, LAMC3, LAMTOR2, LCOR, LETM1, LGALS9B, LHFPL5, LMAN2, LMBR1, LMBRD2, LMOD1, LOC102724197, LRRC37A, LRRC37A3, LRRC41, LRRC61, LY6G5C, LYG1, MACROD2, MAFF, MAG, MAMLD1, MAP6D1, MAPK7, MAX, MBD1, MBTD1, MCPH1, MDM2, MECOM, METTL16, METTL21A, MGST2, MIA2, MICU1, MIDEAS, MIPEP, MMP21, MNT, MRPL33, MRPL48, MRPL58, MRPS5, MTFR1, MTG1, MTHFD1, MTO1, MUC16, MUC20, MYBPC1, MYL12A, MYLK, MYO18B, MYO6, MYOZ1, NAA35, NADSYN1, NAGS, NAIP, NANS, NAT10, NBEA, NBPF3, NCOA3, NCR1, NDUFA9, NDUFC2, NECTIN2, NEDD1, NEK5, NEMF, NEMP2, NFE2L2, NFIX, NIPAL2, NLRP12, NMNAT2, NOB1, NOL3, NOP2, NOS1AP, NOSTRIN, NOTUM, NPFFR1, NSUN4, NT5DC1, NTAQ1, NTN1, NUDT3, NUDT8, NUMB, NUMBL, NUTM2G, OAF, OBSL1, OCLN, ODAD1, ODAD4, ODC1, OFD1, OGFOD1, OSER1, OTOP1, OTULIN, OXR1, PABPN1, PAK1IP1, PALLD, PANX1, PAPOLA, PARP8, PATJ, PBX3, PCBD2, PCBP2, PCCA, PCMT1, PCMTD2, PCP4L1, PDE4DIP, PDE5A, PDE7A, PDGFRB, PDPR, PELI3, PES1, PEX1, PEX19, PEX6, PFKFB4, PFN1, PGAP3, PHACTR4, PHPT1, PIGL, PIKFYVE, PISD, PKD1, PKD1L1, PLA2G12A, PLAUR, PLCB4, PLEKHJ1, PLLP, PMM2, POLA1, POLE4, POLR2J, POLR2J2, POLR2J3, PPARGC1A, PPP1R14B, PPT2, PRH1, PRIM2, PRKAR1A, PRODH, PRR12, PRR15, PRR4, PSMD7, PSPC1, PYY, R3HDM2, RAB4B, RAB6A, RABGGTA, RALY, RAMAC, RANBP17, RANBP9, RAPGEF3, RAPGEFL1, RASA4, RASL12, RBCK1, RBFOX2, RBKS, RBM33, RBM4B, RBP5, RCC1L, RGL4, RGPD5, RHEX, RHOA, RIC3, RIMBP2, RIMKLB, RMND5A, RNF185, RNF2, RNF213, RNF214, RNLS, RNPEP, ROMO1, RP2, RPL21, RPL28, RPL30, RPL38, RPN2, RPS14, RPS6KA2, RPS6KA5, RREB1, RRM2, RSL1D1, S1PR5, SAA4, SAE1, SAV1, SBF1, SCAF11, SCFD2, SCNN1A, SEC16A, SEC31A, SEMA4D, SERPINE3, SERPINF2, SH2D1A, SH3GLB2, SHPK, SHROOM2, SIN3A, SKIDA1, SLC12A7, SLC16A5, SLC17A3, SLC1A5, SLC25A22, SLC25A6, SLC29A1, SLC38A10, SLC39A1, SLC3A1, SLC4A5, SLC61A1, SLC6A8, SLC71A2, SLC7A5, SLC9A5, SLCO1B1, SMAD2, SMARCB1, SMC1B, SMG1, SMN1, SNAPC1, SND1, SNRPB, SOHLH2, SP110, SPAG11B, SPART, SPG21, SPINT2, SRPRB, SSBP1, SSBP3, SSBP4, SSPN, SSUH2, ST13, ST6GALNAC6, STAC3, STK17A, STRN3, STX7, SUMO4, SWT1, SYNJ1, SYTL1, SYTL3, TAGLN, TAOK1, TASP1, TAX1BP3, TBC1D7, TBX19, TCP10L, TDRD6, TDRP, TENM2, TEX14, TGIF2, THSD7B, TIMM10, TIMM23B, TIMM44, TIPIN, TM4SF19, TMEFF2, TMEM101, TMEM115, TMEM120A, TMEM14B, TMEM164, TMEM184A, TMEM256, TMEM43, TMEM50A, TMEM50B, TMEM63A, TMEM91, TMOD2, TMPRSS4, TNFRSF1A, TOB1, TRAF3IP2, TRAF5, TRIM2, TRIM58, TRIM73, TRMT44, TRUB2, TSHZ2, TSPAN1, TXNL4A, UBE2D2, UBE2J2, UBR3, UBR4, UBTD1, UBXN8, UCKL1, UGCG, UGT2B11, ULK4, UMOD, UNC13B, UPK3B, UQCC6, UQCRC1, UQCRC2, USO1, USP34, USP39, USP45, VAMP5, VAMP8, VAX2, VCPIP1, VEZT, VPS8, WASHC3, WBP4, WDR54, WDR86, WDR91, WRNIP1, YAP1, YLPM1, YTHDF2, YY1, ZAR1, ZCCHC17, ZDHHC11, ZDHHC12, ZFAND1, ZFP91, ZIC1, ZNF274, ZNF320, ZNF345, ZNF367, ZNF385A, ZNF44, ZNF544, ZNF552, ZNF565, ZNF586, ZNF587, ZNF594, ZNF596, ZNF600, ZNF649, ZNF732, ZNF782, ZNF816, ZNF827, ZNF83, ZNG1A, ZNG1F, ZSWIM3, ZSWIM5
Column: pcbi.1001138.s005.txt--gene_name1
Caption: model at 0.81. In total we predicted 2,540 gene fusions across all RNA-Seq datasets (**Table S1**)  Table of all gene fusion predictions.(1.97 MB TXT)  Click here for additional data file

Genes (739): ABCB10, ABCB8, ABCG5, ABHD14B, ABHD16A, ABLIM3, ABTB2, ACAD8, ACLY, ACOT8, ACSM4, ACTR3B, ACTR8, ADCY10, ADGRF4, ADGRL1, ADM2, AFF3, AFF4, AGAP4, AGAP5, AGBL1, AIFM3, AK1, AKAP3, AKAP6, AKAP8, ALDH6A1, AMBRA1, AMPD3, AMY1B, ANAPC1, ANKDD1A, ANKFY1, ANKRD23, ANKRD39, ANKRD45, ANKS1B, ANO7, ANXA2R, ANXA7, AP5S1, APBB2, APOL1, APPL1, APTX, AQP2, AQP5, ARF3, ARHGAP11B, ARHGAP15, ARHGAP27, ARL17B, ARL2BP, ARLN, ARMC7, ARMCX1, ARX, ATAD2, ATG16L2, ATP5F1B, ATP6V0A2, ATP6V1B1, AVPR1B, BABAM2, BAG6, BBS2, BCL2L2, BCL7B, BET1L, BFSP2, BHLHE41, BMS1, BOLA2, BOLA2B, BPTF, BRD2, BSCL2, C11orf91, C15orf40, C19orf25, C19orf33, C1orf226, C2orf81, C5AR1, C5orf24, C6orf52, CAB39L, CACNA2D3, CADM4, CALB1, CALML4, CASC3, CASP6, CATSPERD, CBR4, CCDC127, CCDC146, CCDC169, CCR5, CCR7, CCZ1B, CD22, CDK4, CDR2L, CDX1, CELF4, CELF6, CENPV, CERK, CFAP298, CFAP45, CFAP53, CFI, CHD4, CHEK1, CHMP4C, CHN2, CHRNE, CHURC1, CIAO1, CIITA, CIMIP2A, CLCN7, CLEC16A, CLIP1, CLN3, CLN5, CLPS, CLPSL1, CLPTM1, CLTRN, CMKLR1, CMTM7, CNGB1, CNNM3, COA1, COL10A1, COL4A1, COL6A3, COLQ, COQ6, COQ8B, COX15, CP, CPM, CRADD, CRCP, CREB1, CRIP1, CRTC2, CSPP1, CTBS, CTCFL, CTNS, CTSB, CYB561D2, CYB5D1, CYP2C18, CYP2C19, CYP2F1, CYP4B1, CYREN, CYSLTR1, DAG1, DBF4B, DBNDD1, DCAF8, DCTN1, DDX1, DEFB103A, DENND11, DENND2B, DGLUCY, DHCR24, DHCR7, DHRS1, DHX32, DLEC1, DMGDH, DMKN, DMTN, DNAAF4, DNAJB4, DNAJC25-GNG10, DNAJC3, DNAJC5, DNER, DOT1L, DPP3, DTX2, DUX4, DYNLRB1, DYNLT1, DYNLT2B, DZIP1, EDF1, EDRF1, EEF1A1, EEF1AKMT2, EEF2KMT, EGFL8, EIF3C, ELF1, ELF3, ELL, EMC1, EMP3, EMSY, EPHX2, EPN2, ERBB2, ERC1, ERGIC3, ESRRB, EVA1C, EXD3, FAAH, FABP3, FAM168A, FAM20A, FAM90A1, FANK1, FAS, FBXO25, FCGR1A, FKRP, FLNB, FLT3LG, FRAS1, FRG1, FRYL, FUBP1, G3BP2, GABBR2, GABRP, GAL3ST1, GARRE1, GASK1A, GATAD1, GCKR, GCNT3, GEMIN8, GFPT1, GGACT, GJC3, GKAP1, GLDC, GLE1, GMPR, GNAL, GNG5B, GOLM1, GPAT4, GPD1, GPLD1, GPR132, GPR143, GRIN2A, GRK3, GRK7, GSR, GTF2I, GUSB, GYPB, H1-3, HACD2, HACL1, HECTD1, HEPHL1, HIC2, HID1, HIP1R, HLA-A, HLA-DRB1, HLA-E, HNRNPA3, HNRNPL, HOXA2, HOXB3, HOXB5, HOXB6, HOXB9, HOXC4, HPS5, HSD17B12, HSF4, HSP90AB1, HSPA6, HTT, IFI6, IFNGR2, IGF2R, IGL, IGSF3, IL10RB, IL34, IL3RA, INTS1, INTS6, ITCH, ITGA5, ITGB2, KANSL1, KDM4A, KDM4B, KIF1C, KIF27, KIFC3, KLHDC2, KLHDC4, KLHL2, KLHL35, KLK3, KLK8, KREMEN1, KRT7, KRT81, KSR1, L3HYPDH, LAMC2, LCOR, LIMK2, LIMS1, LIMS3, LIPE, LMF1, LMNA, LPCAT3, LPXN, LRP11, LRRC41, LRRC69, LRRC8D, LRRK1, LRRTM4, LTBR, MAD1L1, MAG, MAK, MAML3, MAN2C1, MAP2K1, MAPK8IP3, MATN2, MDGA2, MDM2, MEA1, MECOM, MED15, MED18, MED4, MFAP5, MFGE8, MFNG, MFSD6, MIA, MIA2, MID1, MIPEP, MKNK2, MLLT10, MMACHC, MND1, MRE11, MROH2B, MRPL37, MRPS10, MRPS18A, MRS2, MSANTD2, MSH2, MSMO1, MTA3, MTFR1, MTHFD1, MTHFD1L, MUC20, MUS81, MVB12A, MXD3, MYADML2, MYLK4, MYOM1, NAA38, NACC1, NADSYN1, NAIP, NBEA, NBPF1, NBPF8, NCF2, NCR1, NDUFC2, NDUFS2, NEK3, NEK5, NFE2L2, NIPAL1, NKD2, NLGN2, NOL7, NPEPPS, NPIPB15, NPR1, NQO1, NQO2, NRDC, NSA2, NSF, NSMCE1, NTS, NUB1, NUCB1, NUP188, NUP210, NUTM2G, OPTN, OR2A7, OR2W3, OR5AU1, OR7D4, OR7E24, OSMR, OTULIN, PAPOLA, PAPPA, PAQR5, PARL, PARPBP, PCBD2, PCDH11X, PCDHGA12, PCSK7, PCYT1A, PDCD6IP, PDE4A, PDE7A, PDLIM7, PDPR, PDXDC1, PEMT, PGAP3, PGPEP1, PHF21A, PHPT1, PIAS2, PIAS3, PIDD1, PIGL, PIK3AP1, PITPNM1, PIWIL1, PLA2G12A, PLCB3, PLEKHA7, PLEKHG4, PLXDC1, PMEPA1, PMPCB, PNCK, PNISR, PNMA2, PODNL1, POFUT2, POLA2, POLH, POLR2J2, POLR2J3, POMGNT1, PPA1, PPAT, PPIL6, PPL, PPM1B, PPM1H, PPM1L, PPP1R13B, PPP1R3F, PPP4R2, PPT2, PROX2, PRR13, PRR4, PSMD7, PSME4, PSMG3, PSTK, PTGES2, PTH2R, PTMA, PTPN9, PYY, QRICH1, R3HDM2, R3HDML, RAB23, RAB5IF, RAB6B, RAB9A, RAD52, RAMAC, RANBP10, RANBP17, RAPGEF5, RARG, RASA4, RASA4B, RBFA, RBM4, RCC1L, RDH10, REEP3, RERE, REV3L, RGL4, RGPD2, RGPD5, RHEX, RHOA, RIBC2, RNASET2, RNF112, RNF135, RNF167, RNF187, RNF32, RNFT2, RNPEP, ROCK1, ROMO1, RPL17, RPL26L1, RPL27, RREB1, RRM2, RSPO1, RSRP1, RYR2, SAA2, SCAF8, SCARB2, SCIMP, SCN4B, SCNN1A, SCNN1D, SDC2, SDHA, SDHC, SDR42E1, SEMA3B, SEMA4D, SENP6, SEPTIN4, SERF1B, SESN2, SFT2D2, SGSM2, SGSM3, SH2D4A, SHANK2, SHFL, SHISAL2A, SIDT2, SKP2, SLA2, SLAMF8, SLC13A3, SLC16A3, SLC16A5, SLC17A1, SLC22A23, SLC25A27, SLC25A29, SLC25A42, SLC25A45, SLC35A1, SLC37A1, SLC48A1, SLC60A1, SLC6A16, SLC71A2, SLC9A9, SLC9C1, SLCO1A2, SLX1B, SMC1B, SMG1, SMG6, SMTNL1, SMURF2, SPC25, SPG21, SPOUT1, SREBF2, SRSF7, ST3GAL4, ST6GALNAC6, STAC3, STAMBPL1, STK11IP, STK3, STX7, STYXL1, SUPT7L, SWI5, SYCP2L, SYNPO2L, SYTL1, TAS2R14, TAX1BP3, TC2N, TCF20, TDG, TENM1, TEX11, TFE3, TGFB1, TGOLN2, THAP5, TIMM23, TIMM23B, TKFC, TLX3, TM2D1, TM6SF1, TMC5, TMC6, TMED4, TMEM101, TMEM144, TMEM150A, TMEM165, TMEM184B, TMIE, TMOD3, TNS2, TNS3, TNXB, TOMM22, TPD52L2, TPGS2, TPM1, TPMT, TPTE, TRAF4, TRIM29, TRMT2B, TRPV1, TSFM, TSPAN15, TTYH2, TUB, TUBB6, TUT4, TVP23A, TXN2, TXNDC9, TYW1, UBE2D2, UBE2S, UBE4A, UBTF, UBXN8, UCHL3, UCN2, UGT2B17, UGT2B7, UNC13D, UPK3B, UQCC6, UQCRH, UROD, USH2A, USP15, USP43, UTP14A, UTY, VAMP5, VAMP8, VAX2, VCL, VCPIP1, VPREB3, VPS4A, VPS8, VRK2, WARS1, WASF2, WBP4, WDR45B, WDR54, WDR62, WDR70, WDR81, WEE2, WWC1, XPO1, YTHDF2, ZBTB25, ZC3HAV1, ZCCHC9, ZDHHC15, ZDHHC24, ZER1, ZFP41, ZFYVE9, ZIC4, ZMYM5, ZNF101, ZNF141, ZNF276, ZNF407, ZNF433, ZNF451, ZNF510, ZNF514, ZNF534, ZNF544, ZNF577, ZNF587, ZNF596, ZNF606, ZNF611, ZNF662, ZNF665, ZNF688, ZNF701, ZNF710, ZNF729, ZNF740, ZNF776, ZNF790, ZNF8, ZNF813, ZNF816, ZNG1B, ZNG1F, ZP3
Column: pcbi.1001138.s005.txt--gene_name2
Caption: model at 0.81. In total we predicted 2,540 gene fusions across all RNA-Seq datasets (**Table S1**)  Table of all gene fusion predictions.(1.97 MB TXT)  Click here for additional data file

Paper: PMC3098195 (part 2 of 2)
